Paper: PMC11586333
Source: Rummagene, which extracts columns of genes from supplementary tables. Genes are given as human symbols even where the study used another organism, and not in the table's order.

Column: Table1.docx-0-Node
Genes (12): ATP5PF F10 F11 F12 F2 F3 F5 F7 F8 F9 INS TBXT
